Paper: PMC9618858
Source: Rummagene, which extracts columns of genes from supplementary tables. Genes are given as human symbols even where the study used another organism, and not in the table's order.

Column: DataSheet_1.docx-0-Gene
Caption: expression levels of CCNA2, DBF4, PLK1, CDK2, MMP7, TK1, and 15 additional genes ( **Table S1**)  Click here for additional data file
Genes (20): CCNA2 CDK2 CES1 CLDN4 DBF4 DCK ERBB4 FBP1 FGF9 GLI3 MMP7 PCK1 PLK1 PRKACA PRKACB PYGL SLC44A3 SORD STK4 UCK2
